Paper: PMC9297641 (part 54 of 92)
Source: Rummagene, which extracts columns of genes from supplementary tables. Genes are given as human symbols even where the study used another organism, and not in the table's order.

Column: 12920_2022_1306_MOESM3_ESM.xlsx-GO_gene_sets_used_in_the_GSEA-Unnamed_133
Caption: Additional file 3. GO and KEGG gene sets used in the GSEA
Genes (1033): FANCD2, NUMA1, RPA2, IMPDH1, OAT, CDK5, HGF, NFKB1, IMMP2L, SYT8, MYD88, RAC2, LMAN2L, MLC1, ATP2B4, MAN2B1, DYNC2LI1, NKX1-1, OAZ3, ARL2, P2RY12, FUT8, DNMT3A, SKIL, PRKCE, TEK, TBCCD1, FGFRL1, MAGEL2, HMGA2, SNTA1, HCFC1, PROP1, ABCD3, HECW2, IARS2, PAK2, ITGB1, NRCAM, GLRX2, MGST3, PSMB1, VAMP3, CCND2, IL1RN, NGFR, CASP10, NUCKS1, OR5K2, AURKA, ITPR3, CXCL6, CEACAM6, KIT, RFC2, CFLAR, MKRN3, SHC1, GPC4, MECP2, RYR2, SERPINE1, CTLA4, MADD, RING1, FOS, ITGB7, SMC3, MYOCD, EHD3, SPHK1, CD3G, TCIRG1, PDGFRA, NF1, MAPK1, MMAA, ARID5B, SERPINB5, TNKS2, UCK1, RAB33B, PIWIL1, RPL11, DEGS1, CCL3, DRC4, PALM, LMAN1, OR6C6, REV3L, PSMD4, RHOB, DDR1, NXT1, CASK, CCBE1, MDK, CLDN2, STX19, SYNJ1, EXOC8, PACS1, THBS1, CLTC, SLC25A4, SNX10, OPRD1, LPL, ARID1B, PIGY, AMMECR1, PEPD, SH2B1, GTF2H4, REEP1, CDC42BPB, CD274, SOCS1, S100A4, SLC4A4, RUFY1, PDE4D, NGLY1, IL6ST, PERP, CHN1, ST6GALNAC5, PRKCI, UNG, GNRH1, PPID, CCL13, SPARC, IL33R, VCAM1, RNF20, KIF23, GCLM, CLN8, TMEM39A, SLC11A1, DYSF, GALT, PDE6B, PRDM14, COL4A1, OPTN, ALMS1, ITGBL1, MIDN, MYO10, TUBB, BACH2, SIRT4, HLA-B, NDUFAF1, ABR, GAP43, PARD3, ITGAV, BOK, BRIP1, RNF43, B2M, STAU1, TRPV1, CDK5RAP1, WNK1, PSMD9, CHMP1B, MOV10, DNM3, TBX20, DCAKD, GIT1, TAF1, MCM3AP, IL4R, PLD1, NCKIPSD, PSEN1, EIF2AK3, GP1BA, WFS1, GLCE, HTRA2, DDHD2, OTUD6B, LTV1, NUDT9, RAN, ZDHHC18, FBXW4, ARHGEF10, STOX1, STK24, PFKFB4, MAPT, MTRR, EP300, ADARB1, XPC, VPS33B, EBP, PPP1R3F, NUMB, TTLL3, COG1, ARG1, NODAL, ATAD3A, SUPT4H1, SCO2, IDUA, MGAT2, GOT1, HLA-DRB1, PRKRA, VPS28, SLC2A3, DDX11, TRAF5, FHOD1, PHF19, CD209, NUP37, USP47, GPRC5B, STXBP1, PTPRN, STX1A, RPGRIP1, SLC22A4, MAN2A1, TFAP4, OCRL, SPINK6, PSME1, TUBA8, GHRL, ENG, HSPA1L, KALRN, S100A9, BRAF, ST6GALNAC4, CHAC1, APP, MAP2K1, LTK, FAT4, SLC25A24, PTPRC, MIA3, PGAP1, ERCC4, SFRP1, TRIM25, ATAD1, THG1L, FGF9, SLC25A20, JUP, RUNX1, PKD2, ARL5C, IDE, CDH23, COL1A2, NRAS, KCNAB1, MAPK7, MITF, LUC7L2, PPP2CA, GBP3, HOXA4, NPM1, AXL, DSP, PRNP, PLCG1, CUL4B, PANK2, SMARCD1, HCK, ZC3H10, SMCHD1, TNNI3K, MYOG, PSEN2, METTL4, YARS2, CCL19, CSF3R, RNF141, HSPA8, VEGFB, ZFP36, PRTN3, XAB2, PTPN3, ELOVL5, LRRC8C, PKN1, VIP, CNOT12, MYOD1, LDB3, L1CAM, OPRM1, TMEM79, CIDEC, OR2L3, KCNIP3, ARRB1, CLTCL1, RSPRY1, IL15, CD96, B3GAT3, KCNMA1, MBTPS1, DVL1, NFE2L1, ATF4, TRIM24, PER2, TPI1, ZMYND10, SOX4, BICD2, TLE6, IGFBP6, MAD2L2, MYH10, PSMA1, ERBB4, TNFAIP3, FOXK2, TERF2IP, SEMA4G, LEP, KCNIP2, TRAF6, ONECUT1, USP35, RPP25, LAS1L, APC, RBM10, ALG13, WIPI1, SQSTM1, SSB, RAB23, XYLT1, YY1, IL2RA, WNT7A, PSMB10, TWIST2, MRPL13, ITGAM, ARMC9, PRKAG2, C1RL, NUP43, LTF, PDCD1, HSD17B6, MTMR2, HIRA, CYP27B1, NTN1, AVEN, MAN1A1, TNFRSF10A, NMNAT1, GNB1, RPS24, WDR19, DVL3, WDFY3, OBSCN, GJB1, SUZ12, LCAT, C1QA, KIF11, STIM1, PTEN, SLC7A1, ARID2, DKC1, SOS1, TREM2, PAK6, SPAG16, NPPC, LIAS, ERCC2, NSD1, SLC1A4, PPP1R9A, COG8, ETFDH, CCL21, CD59, ITGB2, NCR1, TAOK2, SIL1, ATP7A, TFDP2, GHSR, PTPN20, TRIM5, NR1I2, GDI1, LEPR, PDE1B, SLC6A9, OR4K2, SEC24D, WAS, GLUL, MTM1, NONO, DDX59, RPS27A, TRIM32, DAG1, PIGL, ASAH1, SBF1, PPARG, TGFB1, CD86, PRDX6, STAR, CANT1, CTNNBIP1, CPAP, MYCN, GEMIN4, CALM1, CACNA1B, CALB2, PEX16, MMP1, PVR, RPL18, IFNW1, CCL7, NDP, BMP2, IFNGR2, TNNI3, RIC8B, IFNA10, ERCC1, AKR7A3, OTUD4, HLA-DQA2, CCL28, ITGA3, WNT7B, ADAM17, C5, NLGN4X, SLC25A19, VANGL2, LAMB2, PRMT7, PRKDC, KIF25, IRGM, MAP1A, BPGM, NF2, SMAD4, NHERF1, RPS7, IGF1R, TLR4, LAMA3, PRPS1, CLDN19, ETHE1, PTPN14, SYT12, COX5A, PYGO2, AAAS, TPM1, KISS1R, MEIS2, NRG1, SLC6A6, TRIM46, SRF, CLEC5A, CLEC7A, YBX1, PSMA6, FZD1, TAX1BP1, IL1RAPL1, TFDP1, SDHA, XBP1, NDUFB8, MECR, RPS3, NIPBL, ATP6V1E1, USP25, MAPRE2, DACT1, FBXL3, IRF4, OR5L2, MAPK10, DNM1L, MAX, PARP9, FRMPD4, SPIB, TOE1, LMCD1, RNF2, AP3B1, LAMP3, INSIG1, TRIB2, ERCC5, MEIS1, ANXA6, KLRD1, TOR1AIP1, KIF3B, EIF2AK1, ENY2, ITGB4, NRG2, FGF21, TNFRSF1B, RAD51C, GPR84, RGN, RIT1, FARP2, SLC15A2, TGFBR3, CBFB, SLC12A5, CEP76, FERRY3, SS18L1, PSTPIP1, PRKCG, RORA, WARS2, RHBDF2, MYBPC3, LARP7, NPL, RPL6, KIF13B, CD80, HORMAD1, PEX1, TRMT1, WNT3, RGR, ZIC2, CTNNB1, POLA1, PIK3R4, MCF2, ATP6V1A, ZFR, HYAL3, GATA4, ITPR2, SERPINB2, BMP6, RAD17, RPS27, GABRA5, SLC1A2, COL9A2, MT1B, DHH, HERC1, TMCO1, LRP1, ITGA4, CCL5, SPG21, CASQ1, AMPD3, FZD5, NDUFS7, POLH, ACD, CD247, PIK3CG, AGTR2, GABRD, FSIP2, KCNAB2, GUCA1B, NANS, NDEL1, FANCF, PKD1, PSMD12, PAK1, AUTS2, ACTB, SCARB2, SDHC, PSMB6, BRSK2, TOPORS, TRNT1, MCL1, P2RY1, DTNBP1, PYGL, FANCC, SLC25A26, USF2, PDPK1, CTTNBP2NL, OR4D10, PNN, COQ2, MOXD1, GREM1, NEK1, AFF4, POLR1D, CCM2, EDNRB, B3GALT6, PIPOX, KCNH2, ATP1A1, PCNA, DBNL, SRC, DZIP1L, PBX1, TIMM22, GYPC, RBM15B, TRIB3, MACF1, COL17A1, BAZ1B, UPF2, RAPGEF1, HES2, PPOX, RPS25, ACVR1, BCR, HCCS, UFM1, PIK3C2A, MEOX1, PITPNM2, TRDN, SCD5, CNOT6, TIMM8B, FBXL6, BAG4, NOL3, SLC9A6, OR51F1, DLST, STYX, PLOD2, ARL1, USP9Y, PYCR2, CDC42SE1, ANTXR1, GTF2H1, HOXB4, KCNK9, ZDHHC9, SMO, SNX1, NDE1, ABHD12, TBX18, RANBP2, CDKL3, JAM2, ACTG2, IRF5, RFC3, YWHAB, PRKACB, ATXN2, VCP, FLCN, RBBP8, PSAP, PLA2G2A, ELN, CD40, YTHDF1, HOXA7, LIPA, SHH, MMP14, SCARB1, ZC3HC1, C3AR1, HDAC4, GPR18, PRKCZ, TSPO, ITGA1, ANKRD27, AP4S1, MAPK8IP1, NEFL, FFAR3, BAIAP3, HSPG2, VNN2, ZNF350, VAMP8, PDK3, KCNA1, CNIH2, RFWD3, TKT, STOML2, TRAPPC2, SLC12A2, GTF2H5, POLR3A, TCOF1, IL5, CHST1, CAV2, GDF5, STAG2, POFUT1, CD19, SEMA3C, PSMD6, NR1D1, BNIP2, ALPL, NPEPPS, PSAT1, HM13, FOXE1, OGT, TMCO6, CDCA7, INSR, FAS, RPL5, PSMC2, SIN3A, CLIP1, RAB3GAP1, YEATS4, MESP2, MYO1E, IFNG, TTC7A, ESPN, TNF, CHSY1, SMAD5, ZBTB16, KCNG1, PTAFR, CTDSPL2, HDAC3, LDB1, PIAS4, KRT6C, PEX5, STAC3, ABL1, FXYD5, BIN1, TAF9, OPN1MW, STAT5B, SULT1A1, MKKS, GNB3, WAC, NCK1, FBXO22, SMARCC2, GNPTAB, NFKBIL1, CAMK2N1, POMC, COQ5, CDKN2B, IFT81, PARD6A, CLDN16, FLNA, TATDN2, PENK, ATXN1, GNAI2, WRN, ACADS, RERE, LAMA2, PSMC1, CSPP1, PKP2, CHST12, ARSB, ARFIP1, QKI, FKBP6, COL13A1, GNA14, TMEM107, ZNF462, SBDS, MRPS21, TRAF3IP3, PPM1F, LRP6, ITGA5, LGALS3, UBQLN2, SOS2, RGS2, MORC2, BSN, CNOT3, PAQR8, THBS4, NCK2, MTMR6, NENF, UGT2B7, MFN2, B4GALT7, MAP2K3, GTF2H2, NOTCH2, NPR2, TSPAN7, RELA, TSC1, PRKCD, GJB3, ADNP, MAP1B, DPY19L4, ANK3, HOXA1, TSSK4, ZNF41, NAB2, GNG10, RBM22, MAP3K5, CDYL, HDAC2, WEE1, SLC16A2, AP1S1, NT5E, MRPS9, RRAGC, GPM6A, MRPL40, CARD9, TBX3, GLYATL1, RAB11B, SUMF1, TCF4, ANAPC7, BRCA1, RNF26, ZSWIM6, MEFV, UBE2V1, GLI3, MAP3K3, RNF14, CAV1, MSN, GPR6, FREM2, TNFSF10, DMXL2, RBPJ, TMEM38B, SLC6A1, GNAS, PML, SEMA4A, LEF1, TNFSF14, CHRNA9, CEP192, VPS37C, BSCL2, BAK1, MST1, NSUN3, RPL30, TIAM1, TNNC2, APH1B, CCR2, COL7A1, NFKB2, CHRNG, CHST11, FZD7, OR52E5, HLA-DPB1, ZBTB24, ANXA2, SPRR3, ERCC6, PICALM, RNASEH2A, XRCC1, MVK, HACE1, SLC6A4, KCNJ8, SLC9A7, MAFB, FBXO4, DDX54, RNF113A, PIGB, VPS4A, PRKD2, ACHE, ARSG, PI3, ACOX1, SERPING1, TAF11, POMT2, MAK, HMGCS2, PIK3CA, PCBP4, EVC2, AHI1, FBXL4, C1QBP, TRH, GSK3A, RLBP1, ARHGDIA, POLR3B, LIN7A, TMEM67, PARK7, TALDO1, CLIC2, PTPN2, LDLR, TMEM14B, CD44, GPSM2, INS, KLF4, SRP54, NUP107, RPS15, ITPA, STEEP1, HSPA5, ACTG1, UMOD, EDN1, TBL1XR1, ARAF, MAPK11, FOXC1, RAB11A, MEGF10, CD99L2, LATS2, TP53, SERAC1, MFHAS1, LAMA1, CACNA1A, S100A14, LMNA, POMGNT1, B4GALT1, GFPT1, UNC93B1, PTPN11, IFI16, GPC3, CTCF, SERPINA1, TRIM8, SLC34A3, PIGK, BRPF1, SARS2, APOA2, TNFSF4, CAB39, UBC, GNA12

Column: 12920_2022_1306_MOESM3_ESM.xlsx-GO_gene_sets_used_in_the_GSEA-Unnamed_134
Caption: Additional file 3. GO and KEGG gene sets used in the GSEA
Genes (1008): PPP1CC, MYADM, SH3GL1, MRPS28, BLM, MDFIC, HPD, PSME2, IER3IP1, PSMA3, ATG5, LRPAP1, HTR2A, RNF135, TP53, TIA1, TSC1, ABCC1, SERPINE1, FAT4, IRF7, NOX1, RGS3, SLC6A9, POLR3A, EHD2, CCL21, SMAD4, ZNF445, KDR, SENP2, MAPK1, DPP7, PDE6B, SLC11A2, ASF1A, BCKDHB, RUNX3, SYNJ1, SULT1B1, ANG, TK2, SUPT5H, COQ2, PPP1R8, KCNE3, KIT, PHPT1, ILDR1, NLGN2, ALS2, MKS1, PARS2, BANF1, ZBTB16, SAMSN1, PKIA, TTN, PITPNM1, FGB, RPS28, C5, NEDD4L, RACGAP1, AIFM1, VPS11, MRAP, CPT1A, HMGCL, IDH3B, ZDHHC7, MRPS6, GNL3, GNA11, YPEL5, ITGB2, CD19, SDC3, PTK2, CLIC5, DONSON, GPSM2, CENPE, TRIM32, TKT, ARG1, TRIM8, TFDP2, SNAP29, MANBA, MAP3K14, NOM1, USP8, LYST, MID2, IDH3A, LRP5, ICAM1, SEC63, BMAL1, FGF9, SPOCK2, ATP6V1B2, TYMS, C1QBP, ZDHHC16, SDHB, SLC30A10, PAK2, DLX4, TICAM1, ZNF304, IRS1, SPTBN4, GPR20, CSPP1, TRIP11, TREX1, COG1, RHOG, SDC1, FANCB, KIAA0753, PPP1CB, PAK1, NOC2L, DVL1, CPSF1, TNFSF9, GPR55, MUSK, OPRD1, TXK, GSTM3, RERE, DPM3, SCARF1, REST, MTA3, CACNA1I, NTRK1, ACP5, EEA1, MED25, WDR77, PTPN6, RAC1, CUL7, KPTN, TSPAN12, POGZ, JAG1, CRELD1, ENPP1, STX8, LTF, KLF15, RPS7, HOXA5, WNT5B, CCL8, PSMD5, RELB, SMC3, HAO2, DRC9, TERF2IP, TNFRSF14, WFDC10B, BNC1, CANT1, CPT2, DUSP22, SAMD4B, SGPL1, PSMB7, VHL, MTHFD1, CAV1, GUCY2F, FANCA, SHROOM4, SMO, RBM10, BACH1, BSCL2, RNF2, FGFR3, PLA2G4A, MRPL38, TIAM1, FTSJ1, LTBP4, IGF1, SERPINF1, WNT7A, RPS26, ETFDH, CD2AP, DLST, CNOT4, B2M, DST, SORL1, RAB33B, CCNB1, RIPK2, MAD2L2, ZIC2, USP44, C5AR1, JPH2, FBXO2, BFSP2, ALPK1, GMFG, EEF1A2, TNFRSF4, ERCC2, VPS13D, TRPV2, RAN, RPL10, RNF125, XPNPEP3, MCFD2, SRC, TRAIP, MFGE8, HTRA2, PSMD12, WNT1, TACR3, KCNMB4, GCH1, GDI1, TAF12, ATF4, TNFRSF1B, ENPP7, COL13A1, RPS10, PHOX2B, IL23A, RAB4B, IQSEC1, BBS4, GAN, PEX1, NDUFA11, MAGED2, WDR19, DRG1, TGFBR2, CAPN5, RPS9, LMOD3, LDLR, SIRT1, CAPG, IQCB1, NTRK2, NOC4L, NOL8, GLUL, TYROBP, SLC19A1, RPL35A, SCARB2, POLR3K, IL1RAPL1, CAD, RAB8A, DMGDH, WDR1, ST8SIA4, PRKAR1A, BICD1, JUN, SERTAD1, IMPDH1, IREB2, OPRM1, PDHA1, ITGA2, LAMA3, BMP6, EIF2AK4, LEF1, PSAP, LEPR, PRDM14, SCN1B, TNMD, CCL28, TMEM63A, FOXP1, STAT5B, ANLN, COG4, CFHR1, NCOA3, CHRNA10, GLI3, SPINK6, PLEKHG2, MYH9, SPAG9, XRCC4, SOX12, ARL6IP4, FANCL, SPATA22, RNF43, ATM, GTSE1, ITPA, SPHK2, WDR45, PSMD6, LRFN4, MCC, GNMT, AACS, GNAI3, RBX1, TRIM21, TPX2, HDAC1, FLNB, AHI1, CIC, OR10G7, ADNP, PLEKHA4, GH2, PTPRN2, CDC42SE2, ARFGAP3, PDE4D, RANBP3, EI24, RPL7, CD4, EHHADH, DAG1, COL4A1, MAPKAP1, VNN1, BTG2, DNAH8, BRIP1, SNX14, KRT17, KCNK13, SMARCB1, TLR2, PSMD10, CDC14B, FERRY3, ABHD4, ITPKB, SLC24A2, GLRA1, HSF1, PENK, PAX8, OSBP, SRPK1, HLA-A, HNF4A, CBL, CPNE1, VRK2, DGCR6, ZNRF3, LACRT, PHOSPHO2, COLQ, SERPINA1, RGN, TTC12, DNAJC6, SUCLA2, JAK1, PEX13, RAB1B, BCL10, NOVA2, DYNC2H1, TYW2, NSUN2, TRPV4, STEEP1, PGM3, PRKCD, MUC2, IL6, GNAO1, TREM2, UGT2B17, IGLL1, AGPAT2, NDP, TMEM38B, NUP155, YWHAH, GHRL, CIITA, NDUFB8, TNFAIP3, RAD21, PBK, FLNA, HCN1, ARSG, FXYD7, NDN, AMMECR1, MYOC, HERC1, GAP43, NT5E, ZFP36L1, MRPL3, EHMT1, MTAP, KIAA0586, HIC1, ERRFI1, TRPM2, ANTXR1, POLR1D, IFT172, YIPF5, FOXC2, F11R, TMEM126B, CNKSR2, STK11, HCFC1, NR2E1, EIF2AK2, NCF2, PSMC2, DHTKD1, ADIPOQ, CDKN2B, ZNF41, CAV3, SYK, ACOX2, NUP85, SYT5, HMGCR, KPNB1, CWF19L1, FOXE3, CCND1, CYP27B1, TWSG1, CDK5R1, CSAD, IGHMBP2, KLRC1, HSPA2, MADD, RFXANK, HDAC10, POLG, TCF12, CALM2, HIF1A, ALPP, GREM1, ITGA5, LEP, RHEB, MAPK11, ANKRD17, MPST, SRI, RECK, PSMD13, TSPO, ASXL2, TIPE2, CAPN3, ANXA3, SPIB, GCDH, COL6A2, CPSF2, PPP1R9A, ALOX5, CD47, UCP2, POLR1E, ELOVL7, RFC4, PPCDC, YOD1, IFNA13, CDC42, GCG, PTPN22, HECW2, ERCC4, GOPC, ANKZF1, MAN2B1, PICK1, EHD4, RBPJ, RNASEL, MCOLN1, OR4X1, IKBKB, NHERF1, INPP5E, PCBP2, SNX2, DPM2, MVD, TRIP13, NLRP3, MECP2, MAP2K1, STOML2, NFKB1, NUS1, PQBP1, IL7, NEDD4, TRMU, BCL11B, KCNH2, PPP1CA, STMN1, OR2A42, B3GAT3, STXBP3, ZNF639, HBA1, PPP2R3C, OR2T33, HIBCH, RPL5, LIPT1, SULT1A3, GTF2H3, RAB27A, SLC12A2, INHBB, KCNIP2, PLN, PTEN, STAMBPL1, LSM14A, FKBP6, RPS25, ANGPTL6, PIGS, SGTA, SESN2, SLC22A5, HEXB, PDE8B, LDLRAP1, NAPG, RBM8A, PSMA2, MIPEP, MTFR1, VPS4B, EXOC1, IL27RA, TOP2A, SLC2A8, AMPH, LGMN, GNG11, OR2Z1, ZNF236, SRA1, RPS6, MORC2, MSH6, RORA, ANAPC1, FGFRL1, CD320, ITGB8, TBXAS1, PER3, SHH, SLC4A4, DUOX1, TMEM70, PTPRA, REEP6, ARF3, PPARG, SRP54, SPOCD1, EEF2K, CYSLTR2, STYXL1, CAST, WNT7B, ATXN2, PSMA1, CXCR3, DMXL2, TRAF6, MIB1, IFNGR1, GOT1, NFKBIL1, TGFBR1, PAK3, NCF4, MAP1B, PTN, TIMM8A, MYOCD, CXCL6, EVC2, VPS13B, AMACR, CLEC11A, CEP57, GK, IL18R1, TMEM67, ABCB11, SNX4, ZCCHC4, GALNT10, XRCC1, NCALD, GPX1, PLA2G2A, BAD, STXBP1, MMACHC, MT1E, SPIRE2, PIGA, METTL5, SMAD6, CEACAM1, TAF1, RGS4, TPR, MEIS2, GBA2, USP9X, PTPN11, UPF2, TMEM176B, ALMS1, FBXO5, PRKCA, NTN1, COMT, HSD17B4, TMEM107, PHGDH, BAZ1B, PBX2, RPS27A, IL16, MED12, TRIM26, UTRN, TLR9, EBF3, ATP6V1E1, ABCG1, PLOD1, CNOT8, POLR2A, ABCD4, CFTR, GBA1, MTRF1L, RELA, KIF15, ARRB2, MEFV, BMPR2, DNM3, HS6ST1, FYN, CASQ1, PARK7, HMGA2, LIF, AVPR1A, UBTF, ITPR3, TNNT2, SOX13, PIGH, USH2A, NUMA1, SLPI, ITGAX, SOX15, TSLP, MYO7A, LAPTM4B, IFT80, SMAD7, MYD88, NEK8, DERL3, TRPC1, NOTCH1, YWHAE, FZR1, HK2, GSN, ATP6V1B1, B3GALNT2, GPR37, VCAM1, XBP1, MEF2C, MARK1, INSR, XRCC2, TGFB1, CXXC4, NDE1, KMO, NUP98, PEX11B, SIPA1L1, KLF4, CLDN1, DYNC2LI1, PKD1, NCOR1, GP1BA, XPO1, HIVEP2, HLA-DRB1, CD86, GSK3A, BMPR1A, PIK3CA, KCNB1, RAP1A, GFPT2, TNF, AVP, CAB39, HOXB5, ABCC3, GOSR2, ELMO2, ANGPT2, COPB2, PHYH, LIG4, WDR35, ACOX1, DDR1, PACSIN1, DYRK1A, RAPGEF1, APC, LZTFL1, RYR1, ITGB3, SEH1L, AUH, MIDN, FGF19, ALX3, MYO1C, THBS1, LYN, CACNA1D, PSMA7, SYAP1, SLC8A2, PALM, PPP2R1A, ACTL6B, PIAS4, CHN1, GCLC, GNPAT, RPS15A, CCR10, NUP54, MRPL12, RPL41, NGFR, RETN, SLC22A11, COASY, FOXH1, REV3L, SAV1, GPR137B, TRPC4, PLD2, CNFN, SHANK3, GATA1, SOCS5, POMGNT1, SEC61A1, PLEKHJ1, GABRD, SOS1, DNAJC15, FLT4, FANCD2, SAMD9L, MBTPS2, IQCE, TMEM38A, TCF7L2, PER2, NRGN, P2RY1, PRKAR1B, SCD5, GPC1, CEP70, RPL13, IFT54, BAX, ITGB5, RAB23, LRP6, WNT11, PPM1D, SPN, SLC1A3, KCNJ2, SMARCA4, CLCN7, SNX5, PEX16, AKR1B1, DEK, BCAS3, MARCKS, CAT, JAM2, PPP1R3E, AHDC1, ITGB1, IL2RG, GTF2H5, CD200, AKT1, ACSL4, LMNA, GNA15, HSPG2, MAP3K5, APP, GABRA2, PLXND1, TNFRSF1A, ATP7A, CLPB, PDPK1, ITPR1, WBP11, HAP1, NEDD9, PKD2, OR4K13, SETD1A, SNX12, KIF22, NUP107, HYAL2, PRTN3, HLA-DQB1, WAC, KIDINS220, NIN, NDUFB11, MEF2A, GART, AGTR2, MAP2K6, CALM3, ASB3, CYFIP2, MKKS, KCNMA1, IRS2, APCS, PHF21A, MAP3K4, F9, OR5K1, PAFAH2, RALGPS1, CAPN1, HDAC3, RUVBL1, HES3, OCRL, OSGEP, PINK1, HGF, RPA3, BRAF, NFE2L2, POMT2, TUBB6, AKR1C3, TMOD3, TRAPPC2, RIT1, IFNG, SP1, DERL1, ARG2, UGDH, AUTS2, PFKL, DBF4B, HESX1, VPS18, ASNS, GABRA5, PERP, ELN, NAB1, SLC26A6, METTL3, GPR107, SDHC, TRRAP, SSH1, GATAD2A, CHMP2A, BID, IDH1, RUNX1, LAT, ACSS1, FOS, JAK2, SLC25A24, TNPO3, RTN4, CD59, STEAP3, MTX2, MDK, CHD7, FZD3, PSMC3, ARHGEF18, PSEN2, JUP, MAPRE2, NF2, PGAP1, TBP, MDH2, RFC1, DYRK2, TIAM2, CLCN4, SLC2A9, RPS27, SMAD1, COL7A1, FANCC, MEN1, LRRC32, EED, IFIH1, NUP188, RAPGEF6, PROKR2, SDCBP, EPHA10, NOSIP, DUSP6, TLR10, NPM1, DPF2, SLC39A13, RBL1, PIGO, ST14, FECH, GPR35, BAG3, SPOP, MTM1, B4GALT4, NUPR1

Column: 12920_2022_1306_MOESM3_ESM.xlsx-GO_gene_sets_used_in_the_GSEA-Unnamed_135
Caption: Additional file 3. GO and KEGG gene sets used in the GSEA
Genes (994): RPS6KB1, BRSK2, XCR1, PRKACA, GCLM, CD36, ERCC8, RRM1, RPS3, SMARCA2, AKAP1, RAI1, PER3, MAPK8IP1, CTNNB1, VDR, RERE, SERPINB6, NEK1, CACNA1B, CLEC7A, HNF4A, MED12, SESN2, ARHGEF10, LAMA5, TATDN2, MT1F, POLG2, RPL5, SCARB2, OR2T35, SPOP, C5AR1, TWSG1, BIN1, PSMC3, CYP26B1, PAX2, VAX2, FANCF, RAF1, RELN, GNAO1, PLCH2, NONO, HCFC1, MGAT2, PICALM, NOL9, AGTR2, MTMR14, FXR1, MAOB, ERCC6, GABRA2, MARS2, ATP8A2, COMT, PPM1F, GNB3, PPP1R9B, SEMA6A, CCL13, CLCN4, RAPGEF1, ZNF622, PEX12, IL6R, ARF1, PBX3, MRAS, GK2, MLYCD, KCNK12, DNAJB2, WDR26, YTHDF2, SRPK2, GCH1, CANT1, RAPSN, POU4F1, MGAT1, RAD51, NUF2, SP3, USP9X, WDFY3, KCNJ1, PKP1, HGF, ARRB1, APOA1, BRMS1, SCN9A, SMO, GNB5, PRMT7, EPAS1, HCCS, SACS, DDX6, TRPC7, RGS4, TPP1, TYW2, TIAL1, PAK3, AIRE, STYXL1, LRRTM2, TGFB3, POLR2D, MCFD2, TTLL3, HTR3A, ARHGEF5, C6orf120, COL11A2, PEX7, BARX2, HUWE1, POLDIP2, GNG2, FOXP3, ADIPOR2, KCNN4, RUNX1, HYAL3, PTEN, VANGL2, PSPH, STK17A, OSBPL2, MMP1, FADS1, PHF21A, SUMO1, PARS2, TFAM, ITGA6, HACE1, CD40, FOXH1, ERAL1, XRCC3, EFEMP2, TCF7L2, NCK1, IGFBP2, LRRC32, VEGFA, SLC10A7, DDR1, DCTN1, UPF3B, PLEKHM1, NTRK2, MEIS1, POLG, MUC4, ACTB, ITCH, CHCHD3, MTHFR, MTMR8, LLGL1, PTGS2, PHB1, NPHP1, TRIM17, CALCA, TNFSF14, MSN, C3, DAG1, MMAA, OR8A1, FRMPD4, ERCC5, IFT122, WFS1, GUCA1A, CXCL16, KIF13A, XRN1, MLX, DLST, PDGFRB, TF, KLRC2, TACR3, GNAI1, ERCC4, IL6ST, NUP93, OCRL, SYNJ1, STIM1, DYNLT1, MORC4, GOLPH3L, YY1, ANG, DDIT4, RPL13A, RAB11B, PRSS3, LBR, ALMS1, PTPRO, OR5D16, MYO1C, RPS16, BCL3, RAB3GAP1, TGFBR3, BAIAP3, SEMA6B, PPP1CA, FLCN, DNAJC19, IL18, GTF2H5, PIK3CA, ABCA5, SS18, GOLPH3, GAS6, KIF15, SRA1, IDE, HK1, KIF11, RSAD2, EDNRB, PIK3R1, SIRT7, HEXA, PSMB1, C3AR1, RAD21, GRIN1, ITGB1BP2, TSPO, ANXA7, COL6A2, RBMXL1, TERT, TBC1D10C, PIGB, CAMK1, ELN, DGUOK, WNT10A, SEMA7A, CNGB1, EIF2AK2, PSMA2, WNT10B, BRCA1, TRRAP, BDNF, PLEKHO1, ADAM9, MAP3K1, LIN7A, IL5, TUBGCP6, OBSL1, GFRA2, TLR4, CALM3, RB1, ZBTB20, SLC8A1, OLR1, JAK2, IL2RG, TWIST1, RASSF2, SCO2, RBM28, OPRD1, MEF2A, PKP4, IL21, SMAD4, SLC16A2, CSPP1, WRNIP1, ATXN3, RBPJ, WBP11, NUS1, EHD3, BRIP1, KIF22, EXT1, RBM15B, KRAS, MAD2L2, LZTR1, PDE5A, SLC25A26, XRCC2, DPAGT1, PTPN12, CACNB3, TMEM126B, PLCE1, MYH6, FBN1, PER2, SDHA, MYF5, CD84, GATA1, ERRFI1, FANCG, RABL3, ASXL2, PSME1, STK39, TRAF3, TINF2, SLC6A13, PKMYT1, TBC1D7, CBFB, FGFRL1, STIM2, ALPK1, PIGY, ASCL1, NUSAP1, VGLL4, WEE1, IL1B, FOXC2, ZFP36L1, HDAC1, STXBP1, ID2, SDHC, SEMA3F, NAB2, CD74, HOXB6, RABGEF1, ARSG, PTGER4, MRPS5, ZC3H7A, ERF, PCSK5, FTH1, AHCY, MAP2K4, SYT8, SHOX2, ARF4, BTBD1, SERPINE1, SMARCB1, HSPA5, AUTS2, PEX11B, EXOSC2, NOL3, RPL7A, APAF1, CLTC, MRPL50, NF1, TYROBP, RORC, AKR1D1, SCN3A, NFKB2, EXO1, GNPTAB, SMAD3, OPRM1, FOXE1, RNF8, LRP5, PSMB8, IGF1R, PRDX2, SLC5A6, MLH1, ATG5, POMGNT1, BLOC1S1, CA2, BCAN, COL4A1, COL7A1, INPPL1, G6PC1, MICB, CCDC57, SCP2, LMAN2L, CFHR1, PPM1A, SLC7A9, AKR1C3, VCP, TRPV1, RPS28, RYR1, ELOVL7, SMARCC2, USP27X, CUL7, SNRPN, SLAMF8, GABRD, RASSF7, OR10J1, PAK2, MRPS18B, UBN1, VPS53, HLA-DPA1, ACACA, PHYH, EEF1A2, IL7R, AP1B1, PYCARD, TRIM32, IRF8, HDAC2, ANXA4, VPS4B, IL10, TPM3, FLNA, SLC25A19, DHX29, HIF1AN, DMXL2, CDKL5, ELAC1, PSEN1, RAB8B, SLC25A24, AXIN1, PSMC4, CST7, UBE2T, CPAP, RND1, TGFB1I1, FBXO2, MTIF2, GRHPR, TNFRSF14, METTL3, NRAS, TRA2A, FBP1, GABRA5, DNAJC7, CLPB, PTK7, FEZ1, RNF168, SNAP25, HOXA6, CDC42, PKD2, NEDD4, DPM3, HS6ST1, CBL, CUL4B, P2RX1, TBL1XR1, GBE1, MSH5, RPS29, AP3B2, FRMD4A, MTNR1B, SRC, SH3PXD2B, GPR18, NDFIP1, KY, WDR45, FOXK2, SOCS3, RPL11, BRPF1, SNRPB, PTPN11, TNFAIP3, ALG13, NEFH, LTBP3, BRCA2, L1CAM, BBC3, LAMB3, EDEM1, EVC2, PRDM9, GPM6A, DHDDS, GSK3A, POLR2B, PPP2CB, RPS27, FAT4, TMOD4, IL7, PPP2R1A, ABCD3, APRT, HLA-DQB2, GPAM, AIG1, ZC3H12A, TPCN1, SPHK1, DMPK, MID1, SPAST, NCOR2, CEP290, CCDC28B, GABRA4, PDPK1, JRK, OTX2, ANAPC1, DGAT1, EDA, MPV17, ENPP2, CBR4, IL12RB1, CCDC66, TRPC6, SMURF2, GDF3, CASQ1, JAK1, HLA-DMB, PSMC1, SLC1A4, SULT1B1, CXCR4, YWHAB, OR11G2, MYSM1, MADD, ENY2, IFNG, UGT8, COG2, RPS6KA3, WDR35, AMT, SNX14, MICAL1, LDLRAP1, FAIM, ESR1, EPHA10, LRRC19, PLRG1, PALM, GSK3B, XKR8, VPS4A, DYNC2LI1, AP3B1, LGALS8, IFNA14, NFYA, BMP2, CHD7, MTHFD2L, AMD1, UTRN, SLC25A11, FANCD2, KCNJ2, ITGA2B, ASNS, MAP3K5, WDR19, WNT7B, HAS3, SCAMP1, UBE3A, HLA-B, PRMT8, KCNN3, HTRA2, HDAC8, MAPK3, SQSTM1, LDB1, NPM1, HTRA1, ALPL, TFRC, HMOX1, ATP2B1, DVL1, HK2, STAT5A, TFAP2A, GZMH, CDC25A, SLC25A3, NKX3-1, LMBR1, NTF3, PRAME, KCNB1, POLR3D, RPS26, NFKBIZ, TAF9, NLK, MAP2, GCG, NR3C1, PRKCE, IGLL1, PLA2G3, LRFN3, CCDC51, PSMD4, FHL1, TMSB4X, ANXA1, SPTA1, MVK, MTMR4, POMT1, FLT4, RNASEH2A, RBM10, WAC, LAMA3, CAPZA1, PRKCZ, GNGT1, PGA5, ITGA4, IRS1, RPL18, NCF4, HAGH, HSD17B4, NR1H4, TP53BP1, CASP3, HAT1, THRA, PAX8, AAAS, ANXA6, FRAS1, BRWD3, SMAD2, FTO, ST13, CLEC12B, CCNK, MYOCD, GAL3ST3, ZC3H14, TP53, PIN4, TMEM79, ARID5B, TIMM22, PLAA, ABLIM2, TNFRSF1B, PSMA3, PSMD9, CCR2, MMAB, WT1, PIGV, GOLGA8B, GPX1, STARD8, SET, FOXE3, ENPP3, TNFSF4, LRP1, ACP5, DHRS3, TRIP13, DUSP6, BLTP1, FADD, PITPNM1, PORCN, LEPR, REST, LEP, PSMD11, SLC25A1, FFAR2, PPP1R8, POLR3A, PIGN, CACNG8, GOLGA7, ABCE1, NF2, NXN, TAF13, EP300, CDA, PTPRJ, NUP37, RBMS1, NUP214, NLGN4X, IL23A, ADIPOQ, BCL2, SLC9A1, MKKS, C4BPA, PSMC2, EPHA6, TRAF3IP2, ITGAV, ARHGEF18, IL1RN, TSC1, PARP10, WNT2B, MDFIC, MRPL36, SDCBP, CACNA1A, COL2A1, PTGES2, MTUS1, TTN, GML, TRIM63, NCAPG2, TTC7A, F13A1, ELOVL4, NR6A1, TPM2, MAPK1, GRIN2B, LRBA, FBXW7, CTLA4, SOAT2, JAG2, SLC25A4, CASP1, HMGCL, YWHAH, AMACR, ARHGAP4, SRP54, LTF, PTPN2, MEFV, IL2RA, ST3GAL5, ALOX5, PACS1, GTF2H4, APTX, DGCR2, FAS, GJB1, TAS2R4, STAG1, PIK3CG, HLA-DRB1, EXTL3, SYT7, MYO9A, TCIRG1, APOC1, SLC12A2, RPS10, MED25, KLHL15, ABCD1, PSENEN, RSPO3, RNF5, NLN, COQ2, TNIK, RBL2, FLNB, ZMYND15, GLA, CLDN9, CRNKL1, USF1, CXCL11, GHSR, THOC5, SEMA4A, SREBF1, LMNA, ATP6V1B2, FXYD6, FZD5, KRT17, CACNA1H, MME, GRIPAP1, MAPT, SERBP1, LAS1L, ACTL6B, CASP9, LRP8, KCND3, ARHGEF2, IL26, ERCC3, DNAJB14, NME2, EMG1, RFC5, FAHD1, HRAS, FCHSD2, WNK3, METTL5, GOT2, LYN, CXCL10, MAG, DNMT3L, DRC9, AMMECR1, PTPRC, SPTBN4, LRP12, FANCC, BSCL2, PRPF31, BRS3, NOTCH2, PDE6G, ACHE, BRAF, PPP1CB, SCD, FAM111B, SERPINA1, EFNB1, BAK1, PLCB2, RET, B4GALT3, WDR48, UBE2S, POLR1C, MEF2C, ARNT, TAPBP, ALG8, NSUN2, PLXND1, TMEM127, NUBPL, EXOC1, POPDC1, HPGD, ARSB, HOXB1, DUSP22, PHF8, GALT, SOCS5, NR4A2, SPN, RAD18, CCDC40, SPG21, MYH7, TRADD, TTC8, PER1, TIAM1, GRK4, ATAD1, SYT5, YES1, MKS1, ALS2, ASNSD1, CAMK2N1, ARID1A, CRNN, SSH3, CRIM1, CRKL, RORA, DLL1, PPP2R5D, FXYD1, TMCO1, GNAQ, LGMN, SLC22A13, SERPINF1, PARP9, PRKCG, AIFM1, TGFB1, BIK, SEMA3E, PIGL, HPN, PFKM, PSMD7, NT5C2, RNF113A, DYRK1A, BAX, TNFRSF1A, MC1R, NOS3, HIF1A, SUPT6H, SLC45A1, SEC24C, RPS2, OR2A25, ARL13A, HEG1, CCR10, FKRP, PUM1, TBCD, IFT172, IFT57, MECP2, N4BP1, BBS7, WNT16, RBM22, TBX19, STMN1, PPIA, HPS1, HCN1, CUL3, GATA3, LATS2, MAP3K7, SFRP1, B4GALT7, ACADVL, MAP2K1, ITGB3, SHROOM4, PLEKHF1, SLC25A22, TNF, VCAM1, SLC6A8, JPH2, MEN1, TRIP11, RAB24, ITGB7, CCNC, INSR, IKBKB, PINK1

Column: 12920_2022_1306_MOESM3_ESM.xlsx-GO_gene_sets_used_in_the_GSEA-Unnamed_136
Caption: Additional file 3. GO and KEGG gene sets used in the GSEA
Genes (1001): SH3KBP1, SMARCD1, NUS1, MADD, HSPA6, PHB1, SPN, AAAS, MAP2K1, PTEN, SAXO6, ITGA2, WNT2B, ANK3, PPP1R9B, SLC25A19, SEMA3G, KCNH6, MAML1, ANTXR2, TRAF2, HLA-DRA, GSK3A, LSS, IL10, HDDC2, CHMP2A, EP300, WNT11, NPR2, IQGAP1, PPA1, GEMIN4, THOC5, NEK8, CNOT12, EXOC2, DYNC2LI1, MKKS, POLR3A, USP7, ERBB3, NUP107, MAP2K2, HMOX2, SFRP2, PSMC2, SRGAP1, GNAQ, WASL, CASP8, ASTL, GOLPH3, MED12, SUMO1, COG5, NOTCH1, DES, XRCC5, RAC1, ACTN2, PPOX, BUB3, ASPH, SLC25A24, PMM2, RETN, UFM1, SPHK1, WRN, ADARB1, HCFC1, CTLA4, TSPO, ITGB2, LTBR, CSPP1, CACNA1I, NDUFS2, GPR6, PTDSS1, PI4K2B, THBS1, CALB1, DAG1, CHMP2B, DISP1, ENPP1, RPL35A, P2RX3, ATP6V1A, MYOC, USP27X, ANK1, IL1R2, TOP1, GOPC, PTPN2, LMAN1, WDR26, ASXL2, AQP2, HBB, PDP2, ATP7A, WDR54, GIPC1, DOCK6, VPS35, BNIP3, COPG2, MAD2L2, NCF1, PSMD9, PIK3CG, SLC2A8, ATP6V1E1, CHN1, ABL1, RMI1, PPARD, GREM1, IRF5, STX17, DNAJB2, C1R, ROPN1L, PSMD5, TRIP11, ACAD9, TRMU, CA9, RPS10, ITGB4, FRMPD4, MYSM1, RPS11, CLCN5, SLCO2A1, RBL1, ELOVL4, CD28, NRG1, PRKDC, TLR3, ESAM, CBFB, CDK4, KCNJ2, PODXL2, ALG1, CDC42, SERPINF1, RPL3, BCL2A1, WNT3, DKC1, ALG13, BNIP3L, LYN, SERPINB2, NIPBL, ANG, NEFL, PSMA4, PEX16, STAB1, FANCF, HERC5, CPT1C, HBG2, ZFP36L1, NCAPG2, RRM2B, SPIB, SNX19, GTF2IRD1, WIPI2, CD59, BTK, OR4K2, CBX2, GATA4, PFKP, LDLR, NF1, TRHR, RFC2, DNAJB6, SLC5A6, PSMB9, NR1H2, NPPA, DRC4, ABCE1, ERCC4, PDE4B, OPN1MW, HOXD13, VAV1, WNK2, CRADD, GRIN2B, TK2, GDNF, PCSK9, MEF2C, GRIA2, ZAP70, ATP2B4, WDR1, MPV17, JMJD1C, HOXA1, PSMA3, PIGH, TNFRSF1B, OPA1, GNPTAB, IFT140, IDH1, MYH9, GRIN2A, OSGEP, PLAUR, VPS11, OTOF, NUMB, UGP2, OR2V2, GNE, CCR2, HLA-DOA, GNPAT, ZFYVE26, SEMA4A, ASCL2, BRCA2, HOXA7, JAK2, KLHL7, NPM1, WWOX, TPM1, TBK1, B4GALT7, TBX18, EPAS1, VIM, NKD1, HTR3A, TBP, KCNE1, MNS1, HOXB7, LAX1, MEOX1, ATP6AP2, STEEP1, SEMA3A, CASP9, SRY, AIG1, ATP6V0C, USH2A, LEPR, GIT1, TREX1, CYCS, TSC1, FLNA, RNF6, FGFRL1, DDIT4, HSP90AA1, ATN1, BDKRB2, CAB39, SPTA1, STIL, CNGB1, MYH10, CETP, KIF5B, PSMC5, HYAL2, BAIAP3, RACGAP1, STIM1, RPS27, TCIRG1, PIK3C2A, NDN, AMMECR1, ADAMTS1, MBTPS1, TIMM10, C9orf72, GNL3L, PTN, STEAP4, BCL3, CXCL12, DPAGT1, PSMD12, OVOL2, CCNK, TNNI2, PSMC4, JPH2, SLCO3A1, TBC1D24, OAT, PNPLA2, RAPSN, RGN, TRAPPC4, MAPK8, ARID1B, ITGA3, FASLG, MAD2L1, HDAC10, NUDT16L1, CDC40, SYNJ2BP, DLG4, AP2M1, GPD2, PPP1CB, PERP, KLRD1, PPP2R3B, MAP1B, SMYD2, SLC35B3, MARK3, NAGLU, MAP3K6, GPC1, RPS3, PEX10, PQBP1, ATF4, ARF1, STMN1, CCNA1, USP49, SLC8A3, HECW2, UNC119, GH2, CLIC5, KIFC1, PREX1, GAS7, BECN1, BAK1, EXOC1, RRAS, IFI16, VGF, KCNB1, ZBTB20, TIAM2, PNRC2, P2RX1, TFAP4, PDXP, OPRK1, AGRN, LEFTY2, MYO9A, ANXA6, CALR, GPX1, STC1, MKRN3, FXYD5, PAN3, PPP1CC, MUC6, PTPN1, EFNB1, CAMKK1, CHORDC1, ADAM9, PHEX, MYOG, ORMDL1, HOOK1, CA2, CHD7, HDAC9, POLR2C, TP53BP2, DNAJC19, ATM, GZMA, DALRD3, ERCC8, YARS2, ANGPT1, PSMB2, NR4A2, ACTG2, TASP1, TRPV3, MDFIC, PDCD5, RRAS2, TPM3, MLLT6, IRF1, PHPT1, STAT5B, GDAP1, RNF31, CCL14, PRPF3, QTRT1, EXOSC9, DCUN1D1, LCN2, INSM1, ABCA5, FXR2, TLX2, CLIC2, ACACA, LMO3, PLCB3, TRAF7, IL4, GUCA1B, YWHAZ, GMFB, SLC17A7, GOT1, IFT57, SHANK3, SOD1, MECP2, MEN1, HSD17B1, C1GALT1, RPS27A, LRRC32, CTDP1, TXNRD2, XRCC4, LTBP3, PHF1, TTC5, TNFAIP3, PLOD3, HEPACAM, ABCD1, PRKAR1A, RIPK2, F8A1, CCND1, SMARCA4, ACRBP, GATA2, IVD, TNKS, AEBP1, RPS29, PLEKHO1, ANAPC1, KCNA1, IL6ST, VPS33A, F5, PTPRS, TNRC6A, RRM2, NEB, CAV1, TRIP4, TMEM38B, SLC37A4, PAK3, ARSB, HIF3A, MID2, FGF17, ARRB1, CEP63, GABRA5, RAN, GSN, EPHA6, ALG12, AVPR1A, NDUFB8, CLEC7A, PRDX2, OR4C45, PGAP1, SUPV3L1, TARDBP, ADNP, OR5C1, IL33, TAT, RAB23, PTBP1, UGT2B28, VPS13C, TPP1, SPRY4, DDX6, TMEM127, LGALS9, RPL5, PSME2, SLC5A3, KCNAB2, NEU1, DNM1L, CEACAM1, SOX4, GALNT11, ALDH1A2, DVL1, SDHD, UCN, NF2, GPC4, RPL8, TICAM1, DNM3, SEMA3E, RAD54B, RFXANK, SEMA3B, FGD4, PSEN1, TACC1, SYK, AP3B1, SOCS5, BSG, NOC2L, TAF1, GABRD, FBXW8, PEX7, SULT1A4, AZU1, PSMD8, TNFRSF8, NME1, DHX38, IPO9, VCL, PLXNA3, NUBPL, PRTN3, MAPK8IP2, BPI, NDUFA11, RPS17, PRNP, FAT4, HLA-B, MGAT2, RPL11, TCOF1, TRIP13, LEMD3, HCK, PIK3R2, TFR2, TRMT1, ZDHHC18, HDGF, MAPK3, MPST, FOXP3, CD74, CLCN2, MAP3K5, IQSEC1, PIN4, KIF3C, KRTAP9-4, RAD21, DNASE1, RB1CC1, DKKL1, WNT2, TP53, ARHGAP5, MAK, PLVAP, BIN1, DISC1, GPR35, C5, BRCA1, ITGB8, GTF2I, RAB3A, MTFMT, GPR161, NFATC1, PEX1, DCLRE1A, LZTR1, PKD2, PNPT1, MFHAS1, AKAP12, C3, APOBEC3C, CLDN20, TNFRSF10B, PDLIM7, AP3B2, RARA, MEFV, PPP1R3B, PTPN3, CACNA2D2, CXCL9, PTPRE, MTM1, FOXH1, ABCG1, FTL, APOC2, PSMD1, FXN, TSC2, TFAP2A, CANT1, NAGA, SASH1, MYO1B, TACR3, DYRK2, TBCA, GMPPB, FLT4, NEK4, SKIL, C4BPB, MRPL41, CD40, FANCC, GUCY2D, FANCB, PTPN6, SLC1A5, ZDHHC16, IDH3A, HSD3B7, SHARPIN, MDM4, PRKAA1, SATB2, FBXL17, CACNG5, FGF19, TMEM107, ASCL1, HAAO, HFM1, PRRT2, METTL5, SYNGR1, LST1, ADIPOR2, PKP2, XPA, BRD2, CRLF1, ALS2, ACSL4, GABRB3, KDR, AJAP1, F8A3, ROCK1, MYCN, SPOP, TNNT3, MAPK8IP1, COQ5, CDKL5, SRD5A1, YTHDF2, LRRC56, PAFAH1B1, C4A, HADHA, PKD1, GNGT2, PARS2, ABCD4, DEPDC5, LAMB2, OR11H4, BCORL1, SGPL1, FURIN, PSAP, MYO1C, PIGN, NFYB, AGTR2, SS18L2, HMX2, PDHA1, DNAJC3, SIRPG, SYT8, RAB5A, CHRNA10, CXCL5, ZIC2, AIFM1, CEP290, SET, LRP12, AKAP8L, RYR1, RUNX1, PORCN, JAG1, EFEMP2, NDUFV2, PPM1F, SCP2, ENPP3, CXCL10, PRPF31, COQ9, GFI1, PLP1, ITGB1, MIA3, ABCC6, C1QC, MEIS2, CYB5A, USP13, UMPS, ASNS, PANK2, SORBS2, SHH, PKHD1, IRF8, RPS28, KPTN, VEGFA, SLC35D1, NME4, ATR, BIRC6, SLC30A1, KCTD1, PPARA, PSMF1, PPP2CA, GPR20, PEPD, CD79A, HMGN3, MAP3K12, IGFBP1, PIK3CA, IFT74, PNPLA8, PTPRA, ITGB1BP1, ILK, TPI1, HYLS1, CCBE1, SRA1, HRAS, PGAM2, PLEKHF2, RELA, SNX10, PTPN13, HEG1, IGHMBP2, NRAS, ICA1, PSMC3, FANCD2, CD40LG, ZNF304, SNRPD3, STK4, PDGFB, ELN, CLCN4, PARK7, VPS37B, HGF, COLEC11, PRPS1, ABCC10, UBE2T, HMGCS1, TGFBR2, CRB1, RAB1B, GLA, SRGAP2, SDHA, IL1B, LAS1L, TMOD3, PLN, USP9X, KIF2B, WAS, DGUOK, SLC25A12, DMPK, ARHGEF18, PFKFB2, XCR1, RAF1, SQSTM1, GNAS, CEP192, PTPRC, SLC39A8, SERAC1, HERPUD1, CXCR4, ACE2, PBX1, KIF11, PDGFRB, GLB1, CAPZA2, TBL1XR1, BLM, HMGB1, MYO7A, STK11, AP3D1, PRKCZ, PLAGL1, STX1A, GAS1, NDRG2, CLEC4A, RECQL, INSR, HEATR1, PELI1, PCK2, NTRK1, WNK1, ZMIZ2, KCNQ1, BNC1, MTAP, EDEM3, RAB22A, TGFB3, HK2, SWAP70, DMRTB1, SMARCC2, PI3, PLOD1, HDAC6, MRPL34, CCL3, SMAD3, SYT7, SOCS3, EXOSC3, HMGA2, CIITA, RERE, LAG3, CECR2, CNKSR2, RAB11FIP3, ARX, TRIM46, PRKRA, MT1G, HUWE1, KPNA1, TMEM33, HIRA, CD81, PODXL, TAOK1, TERT, PDE4D, NDFIP1, COQ2, CACNA2D3, ANXA5, GNG3, KLF15, EHMT1, OR8H3, INSIG2, RBM10, IFNA16, CCNH, ALOXE3, AXIN2, IDUA, USP36, APH1B, TBX3, PER1, SLC7A5, TRAF6, DCLRE1C, ETFDH, CPAP, BAZ1B, NUMA1, UBAP1, AIP, TLR2, ZFR, HS6ST1, SLC35E1, GSK3B, MCOLN3, NSUN2, TIMELESS, GATA3, TERF2, LBR, DOCK8, BAIAP2L2, MAGEF1, TNF, TNNT2, ST3GAL5, INPPL1, B4GALT2, RHOF, IFITM1, PIGQ, NOL10, CC2D1A, MESP2, GCHFR, RANBP2, TIMM8A, CPNE1, LPIN3, RAB18, HLA-DQB1, B3GAT3, BCL6, FOSB, GDF5, UBE3A, HIF1A, FZR1, VPS25, CREBBP, SLC7A1, TRAIP, CBS, ANXA2, SLMAP, TNFSF13, ERCC2, PRKCG, RIPK1, ARHGAP4, ACTG1, KCNN4, PCBD2, WDR19, TGFBR1, SOCS1, GMIP, EXT1, CDC25B, RPS24, PHF8, F11R, HIP1, HSPA1A, IGFBP5, ZBTB7A, KLF4
